Paper: PMC4052120
Gene lists read by software from the paper's tables and supplementary files (Rummagene). Names were converted to human gene symbols, whatever the organism studied; row order is not kept.

Column: BMRI2014-690103.nxml--Official_symbol
Caption: frequently described are the death receptors and their ligands, caspases, cytokeratin-18, p53, and others (**Table 1**)  Cell death biomarkers in human diseasesCASP3TP53KRT18FASTRAILMAP1LC3ABECN1RIPK1RIPK3
Genes (9): KRT18 FAS TNFSF10 TP53 RIPK1 MAP1LC3A RIPK3 BECN1 CASP3
